Paper: PMC8819130
Gene lists read by software from the paper's tables and supplementary files (Rummagene). Names were converted to human gene symbols, whatever the organism studied; row order is not kept.

Column: main.nxml--Sample_ID
Caption: microscopy for intestinal eukaryotic protists (Chihi et al., 2019) were used for this study (**Table 1**)  Identification and differentiation of intestinal eukaryotic protists by amplicon-based next-generation sequencing of 18 rDNA (metabarcoding) and real-time PCR for Dientamoeba fragilis and Giardia duodenalis in 36 faecal samples previously tested for intestinal protists by microscopy and Archamoeba species-specific PCRs (Chihi et al., 2019)Archamoebid species⁎S1S2S3S4S5S6S7S8S9S10S11S12S13S14S15S16S17S18S19S20S21S22S23S24S25S26S27S28S29S30S31S32S33S34S35S36
Genes (19): RPS17 RPS21 PSMD1 RPS18 RPS5 HTR1E RPS24 RPS25 RPS16 RPS20 FAU RPS28 RPS13 RPS15 RPS19 RPS26 RPS23 RPS29 RPS27
